Source: Rummagene, which extracts columns of genes from supplementary tables. Genes are given as human symbols even where the study used another organism, and not in the table's order.

Genes (10): PRKN, GRID2, NBEA, FMR1, DIP2B, LAMA4, RORA, ATR, AFF2, CBL
Column: CG-11-447.nxml--Associated_Gene_s
Caption: **4**  Summary of Genes Linked to Schizophrenia and Fragile SitesALIAShSKCa3RTN4GRM2GRM7GABRB1HRH2HLA-ACNR1FYNDDCOPRS1NMDASVMTHTATIP2GRIN2BNT3DRPLADAOAHTR2/ HTR2aSLC6A4CACNA1ABZRPMLC1

Genes (85): GRM7, GDNF, HERC2, GABRB2, CCK, DPYSL2, NPAS3, HTR1B, GSTM1, NOTCH4, PAH, CHGB, TSPO, DRD5, CTLA4, DAO, CNR1, TIMP3, CCKAR, COMT, GRIN2B, GRIK3, ACE, CHRNA7, RTN4, HTR2A, IL1B, PRNP, TNF, GRM2, L1CAM, SNAP29, KCNN3, PAX6, DTNBP1, TPH1, DRD3, DRD2, CYP2D6, GRIA4, SYNGR1, SYT11, CACNA1A, NPY, TWNK, HMBS, DBH, RGS4, UFD1, HTR6, MED15, GRIN2A, IL2RB, SLC6A4, DNMT1, GRM3, DRD1, NTF3, PPP3CC, ATXN1, TNXB, APOE, RELN, MTHFR, HTR2C, SYN3, YWHAH, RHD, IL10, IMPA2, SNAP25, BDNF, NQO2, SIGMAR1, NRG1, NR4A2, DISC1, DDC, SLC18A2, GABRB1, GRIN1, HTR4, TH, ZNF74, NOS1
Column: CG-11-447.nxml--GENE
Caption: **4**  Summary of Genes Linked to Schizophrenia and Fragile SitesALIAShSKCa3RTN4GRM2GRM7GABRB1HRH2HLA-ACNR1FYNDDCOPRS1NMDASVMTHTATIP2GRIN2BNT3DRPLADAOAHTR2/ HTR2aSLC6A4CACNA1ABZRPMLC1

Genes (19): RTN4, SIGMAR1, FYN, CNR1, SLC6A4, GRIN2B, TSPO, GRM2, MLC1, HTATIP2, SLC18A2, DAOA, HLA-A, DDC, HRH2, ATN1, GRM7, GABRB1, CACNA1A
Column: CG-11-447.nxml--FRAGILE
Caption: **4**  Summary of Genes Linked to Schizophrenia and Fragile SitesALIAShSKCa3RTN4GRM2GRM7GABRB1HRH2HLA-ACNR1FYNDDCOPRS1NMDASVMTHTATIP2GRIN2BNT3DRPLADAOAHTR2/ HTR2aSLC6A4CACNA1ABZRPMLC1

Paper: PMC3018726
